Paper: PMC13639972
Source: Rummagene, which extracts columns of genes from supplementary tables. Genes are given as human symbols even where the study used another organism, and not in the table's order.

Column: mmc3.xlsx-Table_S2-Unnamed_5
Genes (117): PSPH, MYL10, COL26A1, CYB5D2, VPS37D, MPO, IFT22, MMP28, MYH7, MKS1, P2RX1, CASTOR2, CCL5, PITPNA, POR, CCL4, MYO1C, FZD9, DNAJC30, NCF1, PEX12, RAD51D, SERPINF2, ELN, AUTS2, ABHD11, LRWD1, CHCHD2, SBDS, LIMK1, MYBBP1A, SRRM3, RPAIN, VKORC1L1, TMEM132E, TLCD2, AP2B1, SUPT4H1, GTF2I, GUSB, CLDN3, RFFL, NSUN5, RPA1, POLR2J, ALKBH4, ORAI2, UBE2G1, NUP88, PRPF8, C1QBP, CLDN9, HSPB1, TYW1, LRRC75A, ATP2A3, PPP3CC, LAT2, SUMF2, SMYD4, YWHAE, GALNT17, PRKRIP1, HIP1, CALN1, RASA4, ANKFY1, TAF15, RNF43, GTF2IRD1, DTX2, CRK, SPNS3, TRIM50, BUD23, LIG3, ZZEF1, AGPAT1, TBL2, MDH2, RABEP1, MTMR4, CLIP2, STYXL1, CCT6A, RCC1L, METTL27, RILP, CASP1, CUX1, TPST1, SSC4D, YWHAG, HSF5, SLC43A2, SH2B2, CRCP, INPP5K, STX1A, KCTD7, SLITRK1, TMEM120A, CAMKK1, RFC2, DERL2, TSPOAP1, PHKG1, NIPSNAP2, SPNS2, CCL1, UNC45B, NCBP3, EIF4H, TMEM248, BAZ1B, FKBP6, MLXIPL

Column: mmc3.xlsx-Table_S2-Unnamed_6
Genes (54): RCC1L, NCF1, YWHAG, EIF4H, COL26A1, FZD9, VKORC1L1, CASTOR2, CUX1, UBE2G1, DNAJC30, FKBP6, TRIM50, CLIP2, ANKFY1, PSPH, CALN1, CCT6A, GTF2IRD1, AUTS2, CCL5, TMEM248, ELN, MYL10, LRWD1, P2RX1, MMP28, YWHAE, PRKRIP1, SPNS2, LIG3, CRCP, SUPT4H1, LAT2, ATP2A3, MYBBP1A, ALKBH4, CHCHD2, GALNT17, TSPOAP1, RNF43, EGFL6, DERL2, SSC4D, TMEM132E, MKS1, IFT22, SPNS3, NUP88, MDH2, MYH7, TPST1, LRRC75A, HSPB1

Column: mmc4.xlsx-Table_S3-Unnamed_6
Genes (89): COPS2, CCT6A, TMEM132E, TRIM50, NIPSNAP2, ZZEF1, STX1A, EIF4H, RABEP1, DHX33, PITPNA, SH2B1, METTL27, UNC45B, MYBBP1A, SMG6, CCL4, AP2B1, CHCHD2, MDH2, SPNS2, RNF43, PRKRIP1, MLXIPL, SUPT4H1, CALN1, ELN, CCL5, ALDH8A1, TMEM248, MTMR4, PRPF8, CLIP2, MYL10, GTF2I, AP1S2, TPST1, SBDS, GALNT17, SSC4D, GUSB, LIG3, BUD23, MMP28, SUMF2, MKS1, LRWD1, GLRA2, CLDN9, PSPH, GTF2IRD1, HSPB1, SERPINF1, CRCP, MYO1C, HSD3B7, MPO, RCC1L, TYW1, RFFL, CAMKK1, YWHAE, AUTS2, NSUN5, RAD51D, HSF5, CASTOR2, TSPOAP1, ATP2A3, RASA4, NCBP3, CUX1, TMEM120A, MYH7, C5AR1, HIP1, BAZ1B, CRK, ANKFY1, FOXN1, LCLAT1, SRRM3, DTX2, IFT22, RPA1, SPRED2, CASP1, SPNS3, ORAI2

Column: mmc4.xlsx-Table_S3-Unnamed_7
Genes (29): LBH, CRCP, NUDT18, P2RX1, SGK1, SPNS3, UNC119, KCTD7, CYB5D2, DDX25, SUMF2, SUPT4H1, EGFL6, IFT22, ELN, YWHAE, CALN1, CLIP2, MYL10, AUTS2, CASTOR2, GALNT17, SPNS2, RFFL, MKS1, MIS12, CUX1, TMEM132E, DNAJC30

Column: mmc5.xlsx-Table_S4-Unnamed_8; mmc5.xlsx-Table_S4-Unnamed_12
Genes (18): CASTOR2, METTL27, RNF43, MSI2, CASP1, SBDS, GALNT17, HSF5, GTF2I, VKORC1L1, CLTC, MTMR4, GUSB, ELN, CUX1, AP2B1, GOSR1, AUTS2

Column: mmc6.xlsx-Talbe_S5-Unnamed_10
Genes (15): LYRM9, GUSB, SYNRG, AKAP1, DYNLL2, ACACA, AATF, NF1, AUTS2, MSI2, SUPT6H, CASTOR2, SMG6, HSF5, CUX1
